Paper: PMC11699742
Gene lists read by software from the paper's tables and supplementary files (Rummagene). Names were converted to human gene symbols, whatever the organism studied; row order is not kept.

Column: mmc2.xlsx-Sample_ID-Sample
Genes (10): ATP5PF, F10, F11, F12, F2, F3, F5, F7, F8, F9
